Source: Rummagene, which extracts columns of genes from supplementary tables. Genes are given as human symbols even where the study used another organism, and not in the table's order.

Genes (14): CBS, CD2AP, CPS1, CUBN, DPEP1, GABBR2, GTPBP10, HNF1A, MMACHC, MMUT, MTHFR, MTR, NOX4, SLC17A3
Column: nihms914904.nxml--Unnamed_2
Caption: previously reported as the FUT2 locus 19, so this variant is not included in **Table 3**  Evidence of association for inverse normalized homocysteine (Hcy) levels at previously reported genome-wide association study loci. (F) indicates the prior association was reported in females only; (MF) indicates the association was reported in both males and females. Nominally significant associations (p<0.050) are highlighted in bold. AA, African American, Eur, European, Fil, Filipino, EAF, effect allele frequency, SE, standard errorNearestGeneMTHFRMMACHCMTRCPS1SLC17A3CD2APMUTGTPBP10GABBR2CUBNNOX4HNF1ADPEP1CBS

Paper: PMC5826839
